Paper: PMC13696615
Source: Rummagene, which extracts columns of genes from supplementary tables. Genes are given as human symbols even where the study used another organism, and not in the table's order.

Column: v1.xml-Table_2-Gene
Genes (19): TBL1XR1, SMAD2, ATP6V1B2, CRY2, KCNIP2, SMAD3, ARHGEF15, LEMD3, ATP2A2, KCND2, BMAL1, PRPF38B, EDN1, PER3, RPS18, MYH6, TMEM43, ERCC4, WDR44

Column: 11033_2026_13007_MOESM3_ESM.xlsx-mRNA_pre_control-Supplementary_Table_S1_Individual-level_comparison_of_mRNA_pre-LVAD_versus_NF_control; 11033_2026_13007_MOESM3_ESM.xlsx-mRNA_post_control-Supplementary_Table_S1_Individual-level_comparison_of_mRNA_post-LVAD_versus_NF_control; 11033_2026_13007_MOESM3_ESM.xlsx-mRNA_post_pre-Supplementary_Table_S1_Individual-level_comparison_of_mRNA_post-_versus_pre-LVAD
Genes (124): PRKAG2, UBE2B, SGCD, ERF, WEE1, VCL, CRY1, JUP, MYBPC3, PRKCB, ZNF704, ARHGEF15, RAP2B, PKP2, TMEM43, NFKB2, CLOCK, SMAD4, STAT3, ACE2, AGK, SMAD2, RPS18, ATRNL1, PCDHB15, NPAS2, ROBO4, HIF1AN, DSP, GAPDH, SMAD3, SPINT2, CCL2, CRY2, MYH6, IRF2, NFKB1, MYLK, PER3, TPM1, BDH1, SOX2, SLC9B2, DMD, PRPF38B, KCNIP2, CASQ1, COL1A1, CETP, RFXAP, TM2D1, SOAT1, NPPA, TMEM139, ACTC1, XPNPEP3, NPPB, VTN, ERCC4, PER2, PDK4, DSG2, ADRB1, SLC2A4, POU5F1, MAGEE1, SOD1, PER1, B2M, IL6, PHF2, ATP2A2, SLC25A4, LEMD3, BMAL1, ABCC9, STARD3, TBX2, PPIC, GLS, CALR3, DGAT1, MYOZ2, BAG3, PPM1D, TNNT2, RPS7, BCL2L13, TGFB1, TNF, TNNC1, EDN1, LDB3, SPCS3, MYH7, PABPC1L, DES, PLEKHA3, CAV3, MYL3, KCND2, NOS1, CAPZA2, VEGFA, MSX2, TNNI3, TBP, CXCL10, JUN, C10orf88, NOS3, HK2, COQ10B, TBL1XR1, WDR44, MYL2, PIK3R1, SMNDC1, RYR2, ATP6V1B2, PLN, DSC2, ME2, COX8A

Column: 11033_2026_13007_MOESM4_ESM.xlsx-Each_mRNA_data_controls-Supplementary_Table_S2_Number_of_reads_of_indidual_controls_of_each_mRNA
Genes (123): EDN1, PLN, MYH7, LEMD3, PHF2, BMAL1, ME2, VEGFA, HK2, RAP2B, TBL1XR1, ATP6V1B2, ACE2, IL6, MYH6, ZNF704, SLC25A4, DSG2, CCL2, SMAD2, ROBO4, ACTC1, JUN, SOD1, SMAD4, SLC2A4, TNNT2, KCNIP2, PDK4, SMNDC1, PPIC, ADRB1, NPPA, TPM1, TMEM139, HIF1AN, PIK3R1, SGCD, ARHGEF15, PKP2, BCL2L13, TNNC1, C10orf88, SOX2, TBP, TNF, B2M, PRKAG2, CAPZA2, VCL, ATRNL1, DGAT1, DSC2, MYL2, GAPDH, CLOCK, LDB3, CALR3, MYOZ2, WDR44, CASQ1, RPS7, STAT3, CRY2, MYLK, PABPC1L, ABCC9, ERCC4, COX8A, TM2D1, MYBPC3, TGFB1, WEE1, PER3, NFKB1, GLS, CRY1, IRF2, RYR2, MYL3, NOS3, SLC9B2, TMEM43, ATP2A2, NOS1, NPAS2, PER2, DSP, MAGEE1, NPPB, JUP, COL1A1, SPCS3, SMAD3, PPM1D, MSX2, STARD3, COQ10B, TNNI3, VTN, POU5F1, CXCL10, PRPF38B, CAV3, TBX2, PCDHB15, AGK, XPNPEP3, CETP, PLEKHA3, DES, RFXAP, DMD, BDH1, BAG3, PER1, UBE2B, ERF, NFKB2, SOAT1, PRKCB, SPINT2, RPS18

Column: 11033_2026_13007_MOESM6_ESM.xlsx-Post-LVAD_vs_NF_Control-Unnamed_4
Genes (8): PER1, PER3, ARHGEF15, SLC25A4, EDN1, PDK4, ZNF704, KCND2

Column: 11033_2026_13007_MOESM6_ESM.xlsx-Pre-Lvad_vs_NF_control-Unnamed_4
Genes (25): ATRNL1, ATP6V1B2, TBL1XR1, SMAD2, KCND2, TMEM43, EDN1, RPS18, LEMD3, IRF2, CETP, PRPF38B, CRY2, PER3, BCL2L13, SMAD3, BAG3, WDR44, COX8A, SOX2, TMEM139, ERCC4, ADRB1, ARHGEF15, MYLK
